Paper: PMC9800263 (part 1 of 5)
Gene lists read by software from the paper's tables and supplementary files (Rummagene). Names were converted to human gene symbols, whatever the organism studied; row order is not kept.

Column: main.nxml--Unnamed_0
Caption: inversely correlated with the transfection efficiencies of the different types of transfected PC-3 cells. **Table 2**  Genes expressed at significantly lower levels in electroporated PC-3 cells vs. Lipofected PC-3 cellsMedia:SymbolDNA sensors and downstream pathwaysSTING1JAK2STAT2AIM2CASP1Midkine, chemokines, and cytokinesLGALS9CXCL11CXCL10IFNL1IFNB1IFNL2IFNL3IFNA7IFNA10IFNA16Selected CSGsPSMB9IFIT2TRIM22RSAD2LGALS3BPSERPINE1CD68WARS1SAMD9
Genes (24): AIM2, CASP1, CD68, CXCL10, CXCL11, IFIT2, IFNA10, IFNA16, IFNA7, IFNB1, IFNL1, IFNL2, IFNL3, JAK2, LGALS3BP, LGALS9, PSMB9, RSAD2, SAMD9, SERPINE1, STAT2, STING1, TRIM22, WARS1

Column: mmc2.xlsx-Upregulated_in_HEK-Gene_Name
Caption: complete lists of the differentially expressed genes (DEGs) are included in the supplemental information (**Table S8**)  Table S8. Lists of all the upregulated and downregulated genes for each type of gene delivery experiment mentioned in the manuscript, along with their corresponding padj and TPM values
Genes (140): ACSF3, ADAM22, ADRA2C, AFAP1L1, AGAP2, AGK, AKR1B10, ANKRD1, ANKRD40, AP1S3, ARHGEF1, ARL10, ASPHD2, ATP2B4, B4GALT7, BCKDK, C17orf75, CA12, CDH24, CELSR2, CEP290, CFD, CHMP6, CNTNAP2, COQ3, CPS1, CREBL2, CSPG5, CUL7, CXXC5, CYP2R1, DCP1B, DHRS4, DHRS4L2, DNAJB14, DPH6, EEF1AKMT2, EEFSEC, EFNB3, ENDOD1, ESPNL, FAM78A, FAN1, FBF1, FKTN, FNDC10, FXYD6, FYCO1, G0S2, GALNT16, GPRASP1, GPRASP2, HDAC8, HGSNAT, HSPA1A, HSPA6, ICAM1, ID1, IFT56, IFTAP, IL18R1, INHBA, INO80C, INSYN1, ITGA3, KAT14, KBTBD7, KIF3C, KLF11, MAN2C1, MAP2K6, MAP3K6, METTL15, MGAM, MICAL2, MMP15, MOB3A, MRAP2, MRC2, MTMR1, NAAA, NANOS1, NBAS, NIN, NPL, NUP205, NUTM2D, NYNRIN, OSBPL5, PET117, PGBD1, PIANP, PITPNM2, PLAGL2, PLCH1, POMT2, PPFIA4, PRKCQ, PRX, RAB15, RAD52, RASGEF1A, RASL10B, RBL1, RNF157, RPS6KA4, SAMD12, SEMA6D, SLC16A9, SLC35A1, SNAPIN, STK33, SYNE3, SYTL4, TACO1, TAMM41, TCHP, TESC, TMEM132A, TMEM150C, TMEM51, TMEM74, TMEM98, TMOD2, TNS3, TRMT10B, TTYH2, TUBGCP3, VANGL2, VPS54, VTI1B, WDR31, WSCD1, YY2, ZKSCAN4, ZNF205, ZNF32, ZNF569, ZNF580, ZNF619

Column: mmc2.xlsx-Downregulated_in_HEK-Gene_Name
Genes (5): KLHDC7B, PRRG2, RPS10-NUDT3, TNFRSF8, XKR7

Column: mmc2.xlsx-Upregulated_in_PC3_SFM-Gene_Name
Genes (1054): ABCD1, ABHD16B, ABTB2, ACE2, ACHE, ACKR4, ACOD1, ACP2, ACP7, ACSL5, ACTA2, ACVRL1, ADAM8, ADAMTS1, ADAMTS6, ADAP1, ADAR, ADCY7, ADGRE1, ADGRF4, ADGRL2, ADIRF, ADM, ADM2, ADPRM, AEN, AFF3, AFP, AGBL2, AGRN, AIFM2, AIM2, AKAP7, AKR1B15, ALDH3A1, ALPK1, AMBRA1, AMER1, AMOTL2, ANGPT1, ANGPTL6, ANKRD1, ANKRD20A1, ANKRD30B, ANKRD33B, ANKRD44, ANO3, ANXA10, APCDD1L, APOBEC3G, APOD, APOL1, APOL2, APOL3, APOL6, ARAP2, AREG, ARHGAP15, ARHGAP27, ARHGEF2, ARHGEF5, ARL14, ARL14EPL, ARL9, ARMC3, ARRDC3, ASAH2, ATF3, ATP10A, ATP10D, AVPI1, AZIN2, B2M, B3GNT2, B3GNT3, B3GNT7, B4GALT5, BACH1, BATF2, BAZ1A, BBC3, BCL2L13, BCL2L14, BCL3, BCO1, BDKRB2, BEST3, BHLHA15, BIRC3, BLZF1, BRIP1, BST2, BTC, BTN2A1, BTN3A1, BTN3A2, BTN3A3, C11orf52, C17orf67, C1R, C1S, C1orf54, C20orf96, C21orf91, C2orf66, C3, C3AR1, C3orf52, C4A, C4orf33, C5orf46, C6orf141, CACNA1I, CACNG6, CALCRL, CALHM5, CAPN3, CARD16, CARD6, CASP1, CASP4, CASP7, CASP8, CASZ1, CAVIN2, CBLN3, CCDC117, CCDC134, CCDC198, CCDC88C, CCDC9, CCL20, CCL5, CCN1, CCNA1, CCND3, CCNL1, CCR1, CCRL2, CD22, CD274, CD300LB, CD34, CD40, CD55, CD68, CD7, CD70, CD74, CD80, CD96, CDCP1, CDH13, CDH23, CDH8, CDK18, CDKL5, CDKN1A, CDKN2A, CEACAM1, CEBPB, CEBPD, CFAP45, CFAP57, CFB, CFH, CHN2, CHRDL1, CHRNA1, CIMAP1B, CITED2, CKAP4, CLCF1, CLDN14, CLDN23, CLDN7, CLEC2B, CLIP3, CLTRN, CMPK2, CMTR1, CNDP2, CNGB1, CNP, CNTN2, COL17A1, COL8A1, COXFA4L3, CPA2, CPEB2, CPEB3, CPED1, CPNE8, CR1L, CREBRF, CRISPLD1, CRYAB, CSAG1, CSAG3, CSF1, CSF2, CSF3, CSPG4, CSRNP1, CTNNA1, CTSO, CTSS, CX3CL1, CXCL1, CXCL10, CXCL11, CXCL16, CXCL2, CXCL3, CXCL5, CXCL6, CXCL8, CXCL9, CXXC4, CXorf49, CXorf49B, CYP2J2, CYP2W1, CYTH1, DAPP1, DBF4B, DCDC2, DCP1A, DCP1B, DDIT3, DDO, DDX4, DDX60, DDX60L, DENND5A, DGLUCY, DHRS9, DIO3, DLL1, DLX2, DMD, DNAH12, DNAH17, DNAJB4, DNAJC1, DNER, DNPEP, DPYD, DSG3, DSP, DTHD1, DTX3L, DUSP1, DUSP10, DUSP16, DUSP23, DUSP8, DYNLT1, EBF4, EDN1, EGF, EGR1, EGR2, EHD4, EID2B, EID3, EIF2AK2, ELF1, ELF3, ELF5, ELMO2, ELOVL7, ENDOD1, EPGN, EPHA7, EPS8L1, EPSTI1, ERAP1, ERAP2, ERC2, ERICH3, ERN1, ERVV-1, ESPNL, ETS2, ETV6, ETV7, EXOC3L1, FA2H, FAM241A, FAM53B, FAP, FAS, FBXO6, FCGR1A, FCGR3B, FCMR, FGF1, FGF13, FGFBP1, FGFR1, FGL2, FLRT3, FLT3LG, FLT4, FNDC3A, FOS, FOSL1, FOSL2, FOXQ1, FRMD4B, FRMPD1, FSIP2, FYB1, GABRA6, GADD45A, GADD45B, GAL3ST4, GALNT3, GALT, GANC, GAREM1, GARIN4, GATA6, GBP1, GBP2, GBP3, GBP4, GBP5, GBP6, GBP7, GCG, GCH1, GCNT3, GCNT4, GDF15, GEM, GGT6, GIMAP2, GMNC, GMPR, GNAQ, GNB4, GOLM1, GOLT1A, GPCPD1, GPM6A, GPR153, GPR37, GPRC5B, GPSM3, GRAMD1B, GRAMD1C, GRB10, GRIK5, GRIN1, GRINA, GRIP2, GRN, GSAP, GSDMD, GTPBP1, GTPBP2, H1-2, H1-3, H1-4, H1-6, H2AC11, H2AC13, H2AC14, H2AC15, H2AC17, H2AC18, H2AC19, H2AC25, H2AC6, H2AC7, H2AC8, H2BC11, H2BC12, H2BC13, H2BC14, H2BC17, H2BC18, H2BC21, H2BC26, H2BC4, H2BC5, H2BC6, H2BC7, H2BC8, H2BC9, H3-5, H3C10, H3C13, H3C14, H3C15, H3C2, H3C4, H4C14, H4C15, H4C5, H4C8, HBD, HDAC9, HDX, HEATR4, HEG1, HELB, HELZ2, HERC5, HERC6, HES4, HEXD, HGF, HGH1, HIP1R, HIVEP1, HLA-A, HLA-B, HLA-C, HLA-E, HLA-F, HLA-G, HMOX1, HNF4G, HOXB3, HOXB4, HOXB9, HOXD13, HOXD3, HOXD4, HOXD8, HPSE, HSH2D, HSPA1A, HSPA1B, HSPA6, HTATIP2, ICAM1, ICAM4, ID1, ID3, IDO1, IER2, IFI16, IFI27, IFI27L1, IFI30, IFI35, IFI44, IFI44L, IFI6, IFIH1, IFIT1, IFIT1B, IFIT2, IFIT3, IFIT5, IFITM1, IFITM2, IFITM3, IFNA10, IFNA16, IFNA7, IFNB1, IFNE, IFNL1, IFNL2, IFNL3, IFNL4, IFNLR1, IFNW1, IGFBP3, IGFBP6, IKZF2, IL12A, IL15, IL15RA, IL16, IL18BP, IL18R1, IL1A, IL1B, IL1RN, IL20, IL20RB, IL22RA1, IL24, IL2RG, IL32, IL4I1, IL6, IL7, IL7R, INAVA, INHBA, INKA1, IQSEC3, IRAK2, IRF1, IRF2, IRF6, IRF7, IRF9, IRGM, ISG15, ISG20, ITGA5, ITIH6, ITM2B, JADE2, JAK2, JAZF1, JDP2, JUN, JUNB, KBTBD8, KCNJ2, KCNN1, KCNN2, KCNQ4, KCNV1, KCTD14, KDM6A, KDM6B, KIAA1217, KLF3, KLF4, KLF6, KLHDC7B, KLK10, KMT2B, KRT14, KRT17, KRT34, KRT75, KRT8, KRTAP21-2, KYNU, L1CAM, LAMA1, LAMA2, LAMA3, LAMB3, LAMP3, LAP3, LGALS3, LGALS3BP, LGALS9, LGMN, LIF, LIMA1, LIN52, LIPH, LMF2, LMO2, LNPEP, LPCAT4, LRAT, LRCH2, LRIG3, LRMDA, LRP1B, LRP2, LRRC2, LRRC27, LRRC38, LY6E, MAFF, MAK, MAP2, MAP3K10, MAP3K8, MAPK8IP2, MAST4, MDGA1, MDK, MECOM, MED12L, MED25, MEPE, MFSD12, MICAL1, MIER1, MIIP, MISP, MKRN2OS, MKX, MLKL, MMP13, MOB3C, MOV10, MRGPRX3, MRNIP, MST1R, MSX1, MT1F, MT1M, MT1X, MT2A, MTCL3, MTMR11, MUC1, MUC13, MUC16, MUC2, MUC5B, MVP, MX1, MX2, MXD1, MYD88, MYH3, MYO15B, MYPN, N4BP1, NAPA, NAT8, NAV2, NAV3, NBN, NCF2, NCKAP5, NCOA3, NCOA7, NECAB1, NECAP1, NECTIN2, NEK5, NEURL3, NFASC, NFIL3, NFKB2, NFKBIA, NFKBIZ, NGFR, NHERF2, NID1, NKX3-1, NLRC5, NLRP12, NMI, NMNAT2, NOCT, NOD1, NOL4, NOS3, NOTCH1, NPFFR2, NPIPB3, NR1D1, NR5A2, NRIP2, NRP2, NT5C3A, NTNG2, NUAK2, NUB1, NUDT17, NUPR1, OAF, OAS1, OAS2, OAS3, OASL, OGFR, OLFML3, OPTN, OR4C6, OR52K2, OSGIN1, OSR2, OTUD1, OTUD4, PABIR3, PAK3, PARM1, PARP10, PARP12, PARP14, PARP3, PARP8, PARP9, PATL1, PATL2, PAX8, PCDH17, PCDH7, PCGF5, PDCD1LG2, PDE4B, PDGFRL, PDLIM7, PDP1, PDZD2, PDZK1, PERM1, PGGHG, PHACTR4, PHAF1, PHF11, PHLDA3, PI15, PI4K2B, PIK3AP1, PIM1, PLA1A, PLA2G4A, PLA2G4C, PLAAT2, PLAAT4, PLAUR, PLCG2, PLCH1, PLCL1, PLEK2, PLEKHA4, PLEKHA6, PLEKHG4B, PLEKHM1, PLEKHN1, PLPPR4, PLSCR1, PLVAP, PLXNA2, PLXNA3, PMAIP1, PML, PNPT1, PODXL, POF1B, POLK, POLR3C, PPL, PPM1K, PPP1R15A, PPP1R18, PRAF2, PRDM1, PRKD2, PRKRIP1, PRMT2IP, PROCR, PROX1, PRPH, PRR15, PRR29, PRR4, PRRG4, PSMB10, PSMB8, PSMB9, PSME1, PSME2, PSORS1C1, PTCHD4, PTGER4, PTGS2, PTK2B, PTN, PTPRH, PTPRR, PTX3, QSOX1, RAB24, RAB3IL1, RAB43, RAET1G, RAET1L, RANBP3L, RAPGEF5, RASEF, RASGRP3, RASSF9, RBCK1, RBM11, RBM43, REC8, REL, RELB, RESF1, RET, RGS20, RGS4, RGS6, RHBDD3, RHEBL1, RICTOR, RIGI, RIPK2, RIPOR2, RNASEL, RND1, RND3, RNF149, RNF19B, RNF213, RNF43, ROBO4, RP2, RPS6KC1, RRBP1, RSAD2, RTL9, RTP4, RUBCN, RUFY4, RUNX2, RXFP1, S100A2, S100A3, S100P, S1PR1, S1PR2, SAMD9, SAMD9L, SAMHD1, SAR1A, SAT1, SBNO2, SCARB2, SCARF1, SCIN, SCLT1, SCN3A, SCNM1, SDK2, SDSL, SECTM1, SELL, SEMA3A, SEMA3C, SEMA4B, SEMA7A, SERPINB2, SERPINB9, SERPINE1, SERPING1, SESN2, SFTPB, SGCZ, SH3KBP1, SHFL, SHOC1, SIRPB2, SIX1, SIX3, SLC12A7, SLC15A3, SLC1A3, SLC25A28, SLC26A4, SLC2A13, SLC30A1, SLC37A1, SLC3A2, SLC41A2, SLC51A, SLC6A9, SLC71A1, SLC8A2, SLC9A8, SLFN5, SLITRK2, SMCO2, SMIM1, SMIM14, SMIM31, SMPD3, SMTNL1, SNAI1, SOCS3, SOD2, SOX30, SP100, SP110, SP140L, SP6, SP8, SPAG6, SPRY2, SPSB1, SPTBN5, SQOR, SQSTM1, SRGN, SRL, SSC5D, SSX5, ST8SIA4, STAC2, STAMBPL1, STAP2, STARD5, STAT1, STAT2, STAT6, STEAP1, STING1, STK40, STOML1, STX1B, SULF1, SUSD3, SWT1, SYNPO, SYNPO2, SYNPO2L, SYTL3, TAC3, TACSTD2, TAF4B, TAP1, TAP2, TAPBP, TAPBPL, TBX1, TCF4, TCIRG1, TCN2, TDRD7, TEDDM1, TENT5A, TFF2, TFPI2, TGM1, THAP8, THEMIS2, THSD1, THTPA, TICAM1, TINF2, TLDC2, TLR1, TLR2, TLR3, TM4SF18, TM4SF19, TMEM109, TMEM132A, TMEM140, TMEM158, TMEM171, TMEM229B, TMEM265, TMEM50A, TMEM62, TMEM92, TNC, TNF, TNFAIP2, TNFAIP3, TNFAIP6, TNFAIP8, TNFRSF10A, TNFRSF14, TNFRSF1B, TNFRSF9, TNFSF13, TNFSF13B, TNFSF18, TNIP1, TPRN, TRADD, TRAF1, TRAFD1, TRANK1, TREX1, TRIM14, TRIM21, TRIM22, TRIM25, TRIM26, TRIM31, TRIM38, TRIM5, TRIM56, TRIP6, TRPC4, TRPV3, TSBP1, TSC22D1, TSKU, TTC32, TTLL6, TUBB2A, TXNIP, TYMP, TYSND1, UBA7, UBD, UBE2L6, UGCG, UGT3A2, UNC93B1, USP15, USP43, USP49, VANGL2, VEGFC, VGF, VPS9D1, VSIG10L, VWA5B2, WARS1, WHAMM, WHRN, WIPF1, XAF1, XBP1, XDH, XRN1, YEATS2, ZBP1, ZBTB32, ZBTB42, ZBTB43, ZBTB7B, ZC3H12A, ZC3H3, ZC3HAV1, ZCCHC2, ZEB2, ZFAND2A, ZFHX2, ZFP36, ZFP36L1, ZFYVE26, ZMYND15, ZNF107, ZNF165, ZNF213, ZNF235, ZNF274, ZNF296, ZNF311, ZNF382, ZNF385A, ZNF385D, ZNF442, ZNF460, ZNF462, ZNF513, ZNF608, ZNF618, ZNF625, ZNF646, ZNF710, ZNF80, ZNF844, ZNFX1, ZSCAN23, ZSWIM4

Column: mmc2.xlsx-Downregulated_in_PC3_SFM-Gene_Name
Genes (762): ABCB10, ABCB4, ABCC4, ABCD3, ABHD10, ABHD6, ABLIM1, ACACA, ACADSB, ACAT2, ACER3, ACO1, ACP6, ACTA1, ACTR2, ACTR3B, ADAM12, ADAM22, ADGRA3, ADGRF1, ADGRV1, ADI1, ADSS1, AGAP1, AGPAT5, AIF1L, AK4, AK5, ALDH1A3, ALDH7A1, ALDOC, ALG10B, ALG14, AMIGO2, AMOT, ANKH, ANKS6, ANLN, ANOS1, AOX1, AP1S2, APOBEC3F, APPL2, ARB2A, ARFGEF3, ARG2, ARHGAP19, ARHGAP28, ARL15, ARL3, ARMH4, ARNT2, ARRB1, ASB14, ASIC1, ATAD2, ATG2B, ATG4C, ATP13A3, ATP23, ATP5PB, ATP9A, ATPSCKMT, AWAT2, B3GALT1, B3GALT6, B3GAT2, B3GLCT, B4GAT1, BAG3, BCL11A, BEND5, BIRC5, BLM, BLOC1S6, BMERB1, BMP6, BMPR1B, BNIP3L, BRI3BP, BTBD7, BUB1B, BZW1, C17orf58, C1QL3, C2CD2, C2orf15, C9orf40, CABLES1, CACNG4, CADPS2, CALU, CAMK2N1, CASD1, CAT, CBR4, CBX5, CBX7, CCDC138, CCDC175, CCDC40, CCNA2, CCNE2, CD300E, CD302, CDC25C, CDC45, CDC7, CDCA3, CDCA7L, CDK1, CDK14, CDK19, CDKN1C, CDKN3, CDON, CDS1, CEMIP2, CEND1, CENPI, CENPS, CENPW, CEP20, CEP78, CEP97, CERK, CERS1, CFAP126, CFAP44, CFAP96, CHML, CHST2, CILK1, CKMT1B, CLCN4, CLDN11, CLOCK, CMTM4, CNKSR2, CNRIP1, CNTN1, COL21A1, COL2A1, COL6A3, COQ7, COX11, CPD, CPNE3, CPOX, CRACD, CRLS1, CSGALNACT1, CSPG5, CSRNP3, CTHRC1, CTNNAL1, CTSK, CXADR, CYBRD1, CYFIP2, CYP2R1, CYP39A1, DACH1, DAP, DDB2, DDX46, DENND1B, DEPDC1, DEPTOR, DESI2, DHFR, DHX32, DIAPH3, DIPK1A, DIPK2A, DLL4, DNAH5, DNAH8, DNM3, DOCK1, DOCK7, DONSON, DSCC1, DYNC1I1, DYNC2H1, DYNLT2B, DYNLT3, E2F2, ECI2, EDA, EEIG2, EEPD1, EFCAB11, EFHC1, EFNA3, EGLN1, EIF4B, ELMOD2, ELOVL2, ELOVL5, EML6, ENDOG, ERI1, ERMP1, ESCO2, ETFA, ETNK1, EVI2A, EVI5, EXO1, F2R, F2RL1, F8, FAABTP, FABP4, FAM110C, FAM111B, FAM168B, FAM171A1, FAM177B, FAM20B, FAM216A, FAM228B, FAM81A, FAM8A1, FANCD2, FAXC, FBXO3, FBXO5, FBXW2, FH, FIG4, FITM2, FLVCR1, FOXA2, FOXN3, FZD1, G2E3, GABBR2, GABRB3, GALNT1, GALNT11, GASK1B, GATA2, GCSH, GDE1, GDF11, GDNF, GET1, GHR, GINS2, GLCE, GLMN, GLO1, GLRB, GMCL1, GMCL2, GNA14, GNAZ, GNG12, GOLGA8O, GPAM, GPC6, GPD1L, GPR137C, GPR4, GPRASP3, GRIP1, GSTA4, GUCY1A1, GUCY1B1, GXYLT1, GXYLT2, GYPE, H2AZ2, H3-3A, HADH, HEPHL1, HIGD1A, HIPK2, HLF, HLTF, HMGB3, HNRNPUL2, HOXA13, HOXB13, HPGD, HS2ST1, HS3ST5, HSD17B2, HSDL1, HYKK, IARS2, ICAM3, ID2, IDH2, IFT80, IGF1R, IGF2BP1, IGFBP5, IGIP, IL17RB, IL33, INPP5F, INSYN2B, IPO5, ITGAV, ITGB3, ITGB5, ITGB8, ITM2A, ITPR1, ITPR2, IVNS1ABP, JAKMIP2, JAM3, KAT2B, KATNAL1, KBTBD11, KBTBD3, KCNAB1, KCNB1, KCNK15, KCNMA1, KCNN4, KHDRBS3, KHK, KIAA0408, KIAA1549L, KIF23, KLF12, KLHDC2, KLHL41, KLHL5, KLHL7, KNL1, KRT20, KSR2, LDHA, LEPROTL1, LGR5, LMBR1, LMNB1, LNP1, LNPK, LNX1, LONRF2, LOX, LOXL4, LPAR3, LPGAT1, LPP, LRRC34, LRRC58, LRRC8C, LTA4H, LXN, LYPD6, MAN1A2, MANSC4, MAOA, MAP2K6, MAP3K20, MAPKAP1, MAPT, MARCHF3, MB, MBLAC2, MBNL3, MCM6, ME1, MED14, MEGF9, MFF, MGAT5, MIB1, MIMS2, MITF, MLEC, MMGT1, MMP1, MMP16, MNS1, MOB1B, MOXD1, MPP1, MPP2, MPV17L, MSRB3, MTARC1, MTCH2, MTRES1, MTURN, MYB, MYBL1, MYH15, MYO1D, MYO5A, NACC2, NAIP, NALCN, NALF1, NAP1L1, NBEA, NCAPG2, NDC1, NDFIP1, NDRG4, NDUFA5, NEBL, NEFL, NEGR1, NEIL2, NELL2, NEO1, NETO2, NFATC2, NFIA, NFIB, NHS, NME5, NOG, NOX5, NPTXR, NPY1R, NRXN3, NT5DC1, NT5DC2, NTNG1, NTRK2, NUAK1, NUBPL, NUCKS1, NUDT11, NUDT4, NUDT4B, NUDT8, NUF2, NUSAP1, OAT, ODC1, OIP5, OLAH, OLFML2B, OPA1, OPN1SW, OPN3, OPRK1, OSBPL8, OSGIN2, OTUB2, OXCT1, PADI1, PAIP2B, PALMD, PANK3, PAPSS2, PAQR8, PASK, PBK, PBX3, PCNA, PCYOX1, PDE1C, PDE3B, PDE5A, PDGFB, PDGFRA, PDK1, PDK3, PECR, PHACTR3, PHF10, PHKB, PHTF2, PIAS2, PIERCE1, PIEZO2, PIGX, PKDCC, PKIA, PKNOX1, PLA2G12A, PLA2G7, PLAAT1, PLCD4, PLCH2, PLD1, PLEKHA8, PLPP3, PLPPR5, PM20D2, PMCH, PMEPA1, PNMA1, POLA1, POLE2, POLR2B, POLR2J2, PPA2, PPP1R1B, PPP2R5A, PPP2R5C, PRAC2, PREPL, PREX1, PREX2, PRIM1, PRKAA1, PRKAA2, PRKACB, PRKAR2A, PRKCA, PRKCH, PRKDC, PROS1, PRR11, PRSS35, PTAR1, PTCH1, PTP4A2, PTPN11, PTPN4, PTPN5, PTPRN2, PTPRS, PXDN, PYGL, RAB26, RAB3A, RAB3D, RAB40B, RAB4A, RAB6B, RAB9B, RAD18, RADX, RALGAPA2, RALGPS1, RAP2A, RASA4, RASL11A, RBL1, RCN2, RELN, REPS2, RFC3, RFC4, RHOBTB3, RHOU, RIMKLA, RIMS4, RMI1, RNF125, RNF157, RNF182, RNFT2, RNGTT, RPS17, RPS3A, RPS6KA3, RPS6KA6, RRM1, RRM2, RUNDC3B, RWDD4, S1PR5, SACS, SAMD1, SAP30, SCARA5, SCHIP1, SDC1, SDC2, SEMA3G, SEMA5A, SEPTIN3, SERPINB7, SESN3, SETBP1, SETD7, SGCD, SGO2, SH2D1A, SH3BGRL2, SH3GL3, SH3PXD2A, SH3YL1, SHC3, SHC4, SHCBP1, SHISA2, SIGLEC15, SKA2, SLAIN1, SLC12A2, SLC14A1, SLC16A14, SLC16A7, SLC18A2, SLC1A1, SLC1A4, SLC22A23, SLC23A2, SLC25A16, SLC25A40, SLC26A2, SLC26A5, SLC35B4, SLC35D1, SLC35F2, SLC36A4, SLC38A1, SLC39A10, SLC3A1, SLC40A1, SLC4A7, SLC4A8, SLC5A3, SLC8A1, SLC9A6, SLC9A7, SMAD5, SMAD6, SMC4, SMCO4, SMYD3, SNRNP48, SNTB2, SNX13, SNX30, SOCS7, SORBS2, SORL1, SPARC, SPATA6, SPIN1, SPOPL, SPRED1, SPRING1, SPTB, SPTLC3, SSX2IP, ST3GAL6, STARD7, STC1, STEAP4, STK32B, STON1, STOX1, SUMF1, SUV39H2, SYNJ2BP, TACC1, TAF9B, TAGLN3, TARS3, TBC1D14, TBC1D2B, TBC1D5, TBC1D8B, TBL1XR1, TCFL5, TDRD6, TDRP, TENM1, TENM3, TFAP2C, TFB1M, TFRC, TGFBR1, TGFBR3, TIMM21, TIMM8A, TLCD4, TLE2, TLL1, TLN2, TM6SF1, TM7SF2, TMCC3, TMEM107, TMEM117, TMEM168, TMEM170B, TMEM245, TMEM45A, TMEM81, TMEM97, TMTC4, TMX3, TMX4, TNFRSF11A, TNIK, TOMM20, TOP2A, TOP2B, TP53INP1, TP53INP2, TRDMT1, TRHDE, TRIM2, TRIM7, TRIM9, TRIQK, TSEN2, TSPAN8, TTC19, TTC3, TTL, TTN, TUBA1A, TXNDC16, TXNDC5, TYMS, UACA, UBASH3B, UBE2QL1, UBE4B, UBL3, UBR7, UBXN2B, UFSP2, UHRF1, UNC119B, UNC80, USP12, USP13, USP22, USP34, VASH1, VASH2, VAV3, VCF2, VDR, VLDLR, VMA21, VSIG10, WDR35, WDR54, WDR76, WEE1, WNT5A, WWC3, ZBED6, ZBTB46, ZBTB8B, ZC3H12B, ZCCHC14, ZDHHC20, ZMAT3, ZMYND11, ZNF132, ZNF395, ZNF487, ZNF488, ZNF521, ZNF664, ZNF792, ZPLD1, ZSWIM5, ZYG11B

Column: mmc2.xlsx-Upregulated_in_PC3_SCM-Gene_Name
Genes (617): ABCB11, ABCD1, ACE2, ACOD1, ACP7, ADAMTS1, ADAMTS6, ADAR, ADGRE1, ADM, AGBL2, AIM2, AKR1C1, ANGPT1, ANGPTL4, ANKRD1, ANO3, ANXA10, APOBEC3G, APOD, APOL1, APOL2, APOL3, APOL6, ARHGAP15, ARL14, ARL14EPL, ARRDC3, ARRDC4, ATF3, ATP10A, ATP10D, ATP6V0D2, AVPI1, B2M, BATF2, BBC3, BCL2L13, BCO1, BEST3, BIRC2, BIRC3, BLZF1, BMP2, BNIP3, BST2, BTC, BTN3A1, BTN3A2, BTN3A3, C17orf67, C1R, C1S, C3, C3AR1, C3orf52, C4orf33, CACNA1I, CACNG6, CALCRL, CALHM5, CARD16, CARD6, CASP1, CASP10, CASP4, CASP7, CAVIN2, CCDC73, CCL20, CCL26, CCL3, CCR1, CCRL2, CD274, CD300LB, CD34, CD55, CD68, CD7, CDKN1A, CEACAM1, CEBPB, CEBPD, CFAP45, CFAP57, CFB, CFH, CHAC1, CHMP5, CHRNB1, CHSY3, CIMAP1B, CITED2, CLCF1, CLDN14, CLDN23, CLEC2B, CLEC7A, CLTRN, CMPK2, COX7B2, COXFA4L3, CP, CPA2, CPEB2, CPEB3, CPED1, CREBRF, CRISPLD1, CSAG1, CSAG3, CSF1, CSF2, CSRNP1, CTSS, CX3CL1, CXCL1, CXCL10, CXCL11, CXCL2, CXCL3, CXCL6, CXCL8, CXCL9, CXXC4, CXorf49, CXorf49B, CYP2J2, CYTH1, DDIT3, DDIT4, DDO, DDX60, DDX60L, DENND5A, DHRS9, DIO2, DIO3, DLX2, DNAH11, DNAJB9, DTX3L, DUOXA1, DUSP1, DUSP10, DYNLT1, EBF4, EDN1, EGR1, EHD4, EID3, EIF2AK2, ELF1, ELF3, EPHA7, EPSTI1, ERAP1, ERAP2, ERICH3, ERRFI1, ESPNL, ETS2, ETV7, EXOC3L1, FAP, FBXO32, FBXO6, FCGR1A, FGF1, FGF13, FGF5, FLRT3, FLT3LG, FOS, FRMPD1, FYB1, GABARAPL1, GABRA2, GABRA6, GADD45A, GADD45B, GAL3ST4, GARIN4, GATA6, GBP1, GBP2, GBP3, GBP4, GBP5, GBP6, GBP7, GCNT3, GDF15, GEM, GIMAP2, GMNC, GMPR, GNB4, GPM6A, GRIK5, GRIN1, GRINA, GSDMD, GTPBP2, H1-2, H1-3, H1-4, H2AC13, H2AC14, H2AC17, H2AC18, H2AC19, H2AC25, H2AC6, H2AC7, H2AC8, H2BC11, H2BC12, H2BC13, H2BC14, H2BC15, H2BC17, H2BC18, H2BC21, H2BC26, H2BC4, H2BC5, H2BC6, H2BC7, H2BC8, H2BC9, H3-7, H3C10, H3C13, H3C14, H3C15, H3C4, H3C6, H4C14, H4C15, H4C5, H4C8, HDAC9, HDX, HELB, HELZ2, HEPH, HERC5, HERC6, HES4, HES7, HEXD, HGF, HKDC1, HLA-A, HLA-B, HLA-C, HLA-E, HLA-F, HLA-G, HMOX1, HNF4G, HOXB4, HOXD13, HOXD3, HSH2D, HSPA5, HSPA6, HYAL4, ICAM1, ID1, ID3, IDO1, IFFO1, IFI16, IFI27, IFI30, IFI35, IFI44, IFI44L, IFI6, IFIH1, IFIT1, IFIT1B, IFIT2, IFIT3, IFIT5, IFITM1, IFITM2, IFITM3, IFNB1, IFNL1, IFNL2, IFNL3, IGFBP3, IGFBP6, IL12A, IL15, IL15RA, IL1A, IL20, IL20RB, IL22RA1, IL24, IL2RG, IL32, IL4I1, IL6, IL7, IL7R, INKA1, IRAK2, IRF1, IRF2, IRF7, IRF9, ISG15, ISG20, JAM2, JUN, JUNB, KBTBD8, KCNN1, KCNT2, KCNV1, KCTD14, KLF4, KLF6, KLHDC7B, KLHL1, KMO, KRT14, KRT16, KRT17, KRT34, KRT75, KRTAP2-1, KRTAP3-1, LAIR1, LAMA1, LAMA2, LAMP3, LAP3, LGALS3BP, LGALS9, LGMN, LILRB3, LIMA1, LMO2, LRCH2, LRP1B, LRP2, LURAP1L, LY6E, LY96, MAFF, MAK, MAP2, MAPK8IP2, MASTL, MFSD12, MLKL, MMP13, MOB3C, MOV10, MSX1, MT1E, MT1F, MT1M, MT1X, MT2A, MTCL3, MTMR11, MUC13, MVP, MX1, MX2, MXD1, MYD88, N4BP1, NAPA, NAT8, NCF2, NCOA7, NECAB1, NECTIN2, NFKBIA, NGFR, NIM1K, NKX3-1, NLRC5, NMI, NOCT, NOD1, NPFFR2, NR1D1, NRXN1, NT5C3A, NUAK2, NUB1, NUPR1, OAS1, OAS2, OAS3, OASL, OGFR, OPTN, OR4C6, OR52K2, OSCAR, OTUD1, PABIR3, PARP10, PARP12, PARP14, PARP3, PARP8, PARP9, PATL2, PCDH17, PDCD1LG2, PDGFRL, PDP1, PDZD2, PFKFB4, PHF11, PIGR, PIM1, PLA1A, PLA2G4A, PLA2G4C, PLAAT2, PLAAT4, PLAUR, PLEKHA4, PLSCR1, PLSCR4, PMAIP1, PML, PNPT1, PNRC1, PPFIA2, PPFIA4, PPM1K, PPP1R15A, PRDM1, PRKD2, PROCR, PROX1, PRPH, PRR15, PSMB10, PSMB8, PSMB9, PSME1, PSME2, PSORS1C1, PTCHD4, PTGS2, PTN, PTPRH, PTPRR, PTX3, RAB24, RAB42, RAET1E, RAET1L, RASGEF1B, RASGRP3, RBCK1, RBM11, RBM43, REC8, RELB, RET, RGS4, RHBDD3, RHEBL1, RIGI, RIPOR2, RND1, RND3, RNF122, RNF149, RNF19B, RNF213, RRAD, RSAD2, RSPO3, RTP4, RUFY4, RXFP1, S100P, S1PR1, SAMD9, SAMD9L, SAMHD1, SAT1, SCN3A, SECTM1, SELL, SERF1A, SERPINB2, SERPINE1, SERPING1, SERTAD1, SERTM2, SESN2, SGCZ, SH2D1B, SHFL, SHOC1, SIRPB2, SLAMF7, SLC15A3, SLC1A3, SLC22A1, SLC25A28, SLC2A12, SLC2A13, SLC30A1, SLC30A2, SLC3A2, SLC6A9, SLC8A2, SLFN5, SLITRK2, SMCO2, SMIM31, SMPD3, SMTNL1, SNAPC1, SOCS3, SP100, SP110, SP140L, SP8, SPACDR, SPAG6, SPSB1, SPX, SQSTM1, SSC5D, ST8SIA4, STARD4, STARD5, STAT1, STAT2, STC2, STEAP1, STING1, SULF1, SYNPO2, TAGAP, TAP1, TAP2, TAPBPL, TCF4, TCN2, TDRD7, TENT5A, TFPI2, THEMIS2, THSD1, TLDC2, TLR1, TLR3, TM4SF19, TMEM132A, TMEM140, TMEM171, TMEM229B, TMEM62, TMEM92, TNFAIP3, TNFAIP6, TNFRSF8, TNFSF13B, TNIP1, TRAF1, TRAFD1, TRANK1, TREX1, TRIB3, TRIM14, TRIM21, TRIM22, TRIM26, TRIM34, TRIM38, TRIM5, TRPV3, TSBP1, TTC32, TTLL6, TXNIP, TYMP, UBA7, UBE2L6, UGT3A2, UNC93B1, VEGFC, VGF, WARS1, XAF1, XDH, XRN1, ZBP1, ZC3H12A, ZC3HAV1, ZEB2, ZFAND2A, ZFP36, ZFYVE26, ZNF296, ZNFX1

Column: mmc2.xlsx-Downregulated_in_PC3_SCM-Gene_Name
Genes (858): AAK1, ABCC4, ABCD3, ABHD17C, ABHD2, ABLIM1, ABTB3, ACACA, ACACB, ACADSB, ACER2, ACER3, ACO1, ACOT11, ACOXL, ACSL1, ACTR3B, ADCY1, ADCY9, ADD2, ADGRA3, ADGRF1, ADGRG6, ADGRV1, AFAP1L2, AGAP1, AGL, AGO1, AGO2, AHDC1, AHNAK, AIF1L, AKAP11, ALDH1A3, ALDH3A2, ALG10B, ALG14, ALPK3, AMOTL1, ANKH, ANKRD22, ANKRD36C, ANKRD50, ANKS6, ANLN, ANO1, ANOS1, APC, APOBEC3C, APOBEC3F, APPL2, ARB2A, ARG2, ARHGAP19, ARHGAP28, ARHGAP32, ARHGAP33, ARHGAP35, ARHGAP6, ARHGDIB, ARHGEF12, ARL17A, ARMH4, ARPIN, ARRB1, ARSD, ARTN, ASH1L, ASPM, ATG2B, ATL3, ATM, ATP11A, ATP11C, ATP13A3, ATP1A3, ATP2A3, ATP2C2, ATP8A1, ATP9A, ATPSCKMT, BCL11A, BDH1, BEND3, BEND6, BLOC1S6, BLTP2, BMP8B, BNC2, BRI3BP, BRINP2, BRME1, BSPRY, BTBD7, C1QTNF6, C21orf58, C2CD2, C2orf15, C9orf152, CABLES1, CABP7, CACHD1, CACNG4, CALU, CAMK2N1, CASTOR2, CBR4, CBX2, CBX5, CBX7, CCNF, CD302, CDC42BPA, CDC42BPG, CDH11, CDH7, CDK1, CDK14, CDK19, CDK6, CDON, CDS1, CDYL2, CELSR2, CEMIP, CEMIP2, CENPE, CENPF, CENPI, CEP126, CEP20, CEP78, CEP97, CERK, CFAP126, CFAP44, CGN, CGNL1, CHD3, CHML, CHRM3, CIT, CLCN4, CLCN5, CLDN11, CLMN, CLN8, CLOCK, CMTM4, CNGA1, CNOT1, CNTNAP2, COL21A1, COL4A6, COL6A3, CPD, CPM, CPNE3, CSPG5, CSRNP3, CTDSPL, CTNNA3, CTSK, CWH43, CXADR, CXXC5, CYFIP2, CYP27C1, CYP2R1, CYP39A1, CYP7B1, DAAM1, DDAH1, DDX6, DENND1B, DENND1C, DEPDC1, DEPTOR, DESI2, DHFR, DHTKD1, DICER1, DLGAP5, DLL4, DMXL2, DNAAF3, DNM3, DOCK1, DOCK4, DOCK5, DOCK7, DOCK8, DOCK9, DSC3, DTX4, DUSP9, DYNC1H1, DYNC1I1, DYNC2H1, E2F8, EDA, EDEM3, EEF2K, EEIG2, EEPD1, EFNB2, EHF, EIF4EBP2, ELK4, ELMOD2, EML4, EML5, EML6, EMP2, ENC1, ENTPD3, EPAS1, EPB41L4B, EPHA1, EPHB6, EPN3, EPPK1, ERMP1, ERVMER34-1, ETNK1, EVI5, EXPH5, F2R, F2RL1, FAABTP, FAM110C, FAM117B, FAM120A, FAM168B, FAM171A1, FAM174B, FAM20B, FAM43A, FAM81A, FANCD2, FARP1, FAT1, FBN2, FBXL17, FBXL18, FBXO21, FBXW11, FBXW2, FERMT1, FHDC1, FHIP1A, FITM2, FNBP1, FNDC11, FOCAD, FOXA2, FOXN3, FOXO6, FSTL4, G2E3, GABBR2, GABRB3, GALNT10, GALNT2, GAS2L3, GASK1B, GDE1, GET1, GJA5, GK5, GLCE, GLIS3, GLS2, GNA14, GNAZ, GNG12, GNG7, GNL3L, GNPTAB, GOLGA8N, GPAM, GPATCH2L, GPC6, GPLD1, GPR137C, GPR160, GPRASP3, GPRIN2, GPSM2, GREB1L, GRPR, GSK3B, GTF2A1, GTF2I, GUCY1A1, GUCY1B1, GUF1, GVQW3, GXYLT1, GXYLT2, GYG2, H2AZ2, HACD2, HDAC4, HEATR1, HECTD1, HEPHL1, HERC1, HES2, HIP1, HIPK2, HIVEP3, HJURP, HLTF, HMCN1, HMGA2, HMGB3, HMX3, HOOK1, HOOK3, HOXA13, HOXA2, HOXB13, HOXB5, HPGD, HS2ST1, HS3ST5, HSPA12A, HSPA4L, HTR1D, HTT, ICA1L, IDH2, IFT80, IFT88, IGF2, IGFBP5, IGFBPL1, IGIP, IGSF3, IGSF9, IL17RB, IL17RD, IL31RA, INHBB, INPP4B, INSR, IPO8, IQSEC1, ITGAV, ITGB2, ITGB3, ITGB6, ITPR2, JAG2, KANK2, KAT6B, KATNAL1, KAZN, KBTBD11, KCNB1, KCNH2, KCNIP3, KCNMA1, KIAA1549, KIAA1549L, KIAA1671, KIF14, KIF1B, KIF20A, KIF23, KIF26A, KIF3A, KIF5B, KLF12, KLHL23, KLHL27, KLHL36, KLHL5, KNL1, KRABD2, KRT15, KRT4, KSR2, LAMA4, LEMD3, LFNG, LGR5, LIMCH1, LMBR1, LMX1B, LNP1, LONRF2, LPCAT2, LPGAT1, LPP, LRBA, LRP4, LRP6, LRRC26, LTBP2, LXN, LYRM7, MAN1A2, MAN1C1, MAN2A1, MANSC4, MAP2K6, MAP3K20, MAP6, MAP7D3, MAP9, MAPK13, MAPKAP1, MAPT, MAVS, MB, MBNL3, MBOAT2, MCF2L, MDFIC, MECP2, MEGF9, METTL16, MFAP3L, MFSD6, MGAT5, MIB1, MICAL2, MICALL2, MIGA1, MINAR1, MKI67, MLEC, MLXIPL, MMP16, MN1, MNX1, MOB1B, MPP7, MPV17L, MROH6, MRTFB, MSI2, MSRB3, MTCL2, MTMR1, MTMR12, MTOR, MTR, MTURN, MTX3, MUC16, MUC2, MUC5AC, MUC6, MXRA8, MYB, MYH10, MYH14, MYLK, MYO1D, MYO5A, MYO9A, MYOF, NACC2, NAIP, NALCN, NALF1, NANOS1, NAV1, NBEA, NBEAL1, NCAPD2, NCBP1, NCBP3, NCMAP, NDC1, NEBL, NEU3, NEURL1B, NF2, NFATC2, NFATC4, NFIA, NFIB, NFIX, NHS, NIN, NIPAL3, NLRP3, NNMT, NOS1, NOTCH3, NOVA2, NOX5, NPTXR, NR2F1, NRXN3, NSUN7, NT5DC2, NTNG1, NUAK1, NUSAP1, NYNRIN, ODC1, OGDHL, OLFM2, OLFML2A, OLFML2B, OPA1, OPN3, OSBPL8, OTUB2, OVGP1, P2RY2, PAG1, PAIP2B, PALMD, PANK3, PAPSS2, PAQR8, PARD6G, PATJ, PBX1, PBX3, PCDH18, PCYOX1, PDE10A, PDE1C, PDE5A, PDE9A, PDGFB, PDGFRA, PDK3, PDZD8, PECAM1, PEG3, PHACTR3, PHEX, PHIP, PHKB, PHTF2, PITPNM3, PKHD1, PKP4, PLA2G12A, PLA2G4F, PLCH2, PLCXD1, PLD1, PLEKHD1, PLEKHG4, PLEKHG6, PLEKHM3, PLLP, PLPP4, PLPPR5, PLXNA4, PM20D2, PMEPA1, PNPLA4, POLR2B, POLR2J2, PPARA, PPM1L, PPP1R9A, PPP2R2C, PPP2R5A, PPP2R5C, PRAG1, PREPL, PREX1, PRICKLE2, PRKAR2A, PRKCA, PRKCH, PRKDC, PRKG2, PRKX, PROM2, PRPF8, PRR11, PRR36, PRSS35, PSD3, PTAR1, PTCH1, PTGFRN, PTGR3, PTGS1, PTPN11, PTPN14, PTPN4, PTPRN2, PTPRS, PTPRU, PXDN, QSER1, RAB11FIP4, RAB30, RAB31, RAB3B, RAB3D, RAB40B, RAB4A, RALGAPA2, RALGAPB, RALGPS1, RASAL1, RASL11A, RBBP8NL, RBL1, RCN2, RELN, REPS2, RFLNB, RFX3, RGS3, RIPK4, RNF182, RNF39, RNGTT, ROR1, RPGRIP1L, RPS6KA2, RPS6KA3, RPS6KA6, RTKN2, RTN4RL1, S100A9, SACK1D, SACS, SASH1, SBK1, SBNO1, SCAI, SCD, SCEL, SDC1, SDK1, SELENOI, SEMA3G, SEMA5A, SEMA6B, SEPTIN11, SEPTIN3, SERINC5, SESN3, SETBP1, SETD7, SFT2D2, SFXN2, SGCD, SGO2, SH3BGRL2, SH3PXD2A, SH3RF2, SHANK2, SHC3, SHISA2, SHISA3, SHISAL1, SHROOM3, SKI, SLAIN1, SLC12A2, SLC16A14, SLC16A7, SLC18A2, SLC22A23, SLC23A2, SLC25A16, SLC26A2, SLC26A5, SLC35B4, SLC35D1, SLC36A4, SLC39A10, SLC40A1, SLC44A3, SLC45A4, SLC4A7, SLC4A8, SLC5A3, SLC6A11, SLC7A2, SLC9A2, SLC9A7, SLITRK6, SMAD5, SMAD6, SMC4, SMC5, SNTB2, SNX13, SNX30, SOCS7, SORBS1, SORBS2, SORCS2, SORL1, SORT1, SOWAHB, SPAG5, SPAST, SPATA6, SPDEF, SPRED1, SPRED2, SPRING1, SPTB, SPTLC3, SRGAP3, SRRM3, SSPN, SSX2IP, ST6GAL2, STARD8, STEAP4, STK17B, STK32B, STON1, STOX1, STOX2, SULF2, SULT2B1, SUMF1, SVIL, SYCP2, SYK, SYNE2, SYNJ1, SYNJ2BP, SYT12, SYT16, TACC1, TANC1, TANC2, TAOK1, TBC1D14, TBC1D16, TBC1D30, TBC1D5, TBL1X, TBL1XR1, TCEANC2, TCF7L2, TDP1, TDRD6, TENM3, TESMIN, TFCP2L1, TFRC, TGFBR1, TGFBR2, TGFBR3, TIAM1, TJP3, TLCD4, TLL1, TLN2, TM6SF1, TMC5, TMCC3, TMED8, TMEM117, TMEM168, TMEM170B, TMEM181, TMEM245, TMEM81, TMOD2, TMPRSS15, TMT1A, TMTC1, TMX4, TNFRSF11A, TNIK, TNNI1, TNPO1, TNS3, TNS4, TOP2A, TOP2B, TP53I11, TP53INP2, TRAF3, TRHDE, TRIM2, TRPV6, TRRAP, TSEN2, TSPAN18, TTC3, TTC39A, TTL, TXNDC5, UBASH3B, UBE2QL1, UBE4B, UBR3, UBXN2B, UGGT1, UHMK1, UHRF1, UNC119B, USP12, USP13, USP2, USP22, USP34, USP46, USP7, UTRN, VASH1, VASH2, VCAN, VDR, VIPR1, VKORC1L1, VPS13A, VPS13D, VPS26B, VPS53, VSIG1, VSIG10, WDR35, WDR90, WNK2, WNT3A, WNT4, WNT5A, WNT7A, WNT7B, WSCD1, WWC3, XPNPEP3, XRCC2, ZBED4, ZBED6, ZBTB44, ZBTB7C, ZBTB8B, ZC3H12B, ZCCHC14, ZDHHC20, ZHX3, ZKSCAN1, ZMAT3, ZNF117, ZNF318, ZNF488, ZNF664, ZNF778, ZNF792, ZNF814, ZYG11B
